Source: Rummagene, which extracts columns of genes from supplementary tables. Genes are given as human symbols even where the study used another organism, and not in the table's order.

Genes (9): FKBP1A, BNIP1, GABARAPL1, PRKCD, TUSC1, IKBKE, ITGA6, LMCD1, DLC1
Column: bsr-41-bsr20203812.nxml--ARGs
Caption: Figure 2C, and univariate Cox regression analysis of the nine ARGs were summarized in **Table 2**  Univariate Cox regression analysis of the nine ARGs in the TCGA cohortTUSC1LMCD1GABARAPL1PRKCDDLC1FKBP1AITGA6BNIP1IKBKE

Paper: PMC7982771
